Paper: PMC11014253
Gene lists read by software from the paper's tables and supplementary files (Rummagene). Names were converted to human gene symbols, whatever the organism studied; row order is not kept.

Column: gkae097_supplemental_file.pdf-5-GCG
Genes (6): CGA DOCK11 GCG GGCT GGT1 TSHZ1
